Source: Rummagene, which extracts columns of genes from supplementary tables. Genes are given as human symbols even where the study used another organism, and not in the table's order.

Genes (7): C2 C3 C4A C5 C6 C7 C9
Column: cells-09-01922.nxml--Control
Caption: Universitario 12 de Octubre (Madrid, Spain), as well as from 9 healthy individuals (C1–C9, **Table 2**)  Characteristics of 9 healthy adult controlsC1C2C3C4C5C6C7C8C9

Paper: PMC7563380
